Paper: PMC11555812
Gene lists read by software from the paper's tables and supplementary files (Rummagene). Names were converted to human gene symbols, whatever the organism studied; row order is not kept.

Column: 13062_2024_560_MOESM1_ESM.docx-1-Genes
Genes (13): RBP3, SP9, ARHGDIG, EPYC, IL4, CALCR, IL10, IL13, CST9L, PLCL1, SLC15A2, MTNR1B, MYMK
